Source: Rummagene, which extracts columns of genes from supplementary tables. Genes are given as human symbols even where the study used another organism, and not in the table's order.

Genes (26): ABRAXAS1, ATM, BARD1, BLM, BRCA1, BRCA2, BRIP1, CDH1, CHEK2, EPCAM, MEN1, MLH1, MRE11, MSH2, MSH6, MUTYH, NBN, PALB2, PMS2, PTEN, RAD50, RAD51C, RAD51D, STK11, TP53, XRCC2
Column: Table1.xlsx-clinvar_breastcancer_allvariant-Gene_name
Caption: Click here for additional data file

Paper: PMC9988940
